Gene lists read by software from the paper's tables and supplementary files (Rummagene). Names were converted to human gene symbols, whatever the organism studied; row order is not kept.

Genes (192): VEGFA, NFE2L2, NCF1, CDKN1A, ESR1, PTEN, CASP8, NOS3, SPP1, NCOA1, PIM1, ADRB2, ACACA, GSK3B, CHRM1, HTR3A, KDR, HSF1, HIF1A, GRIA2, IL1A, ALOX5, CHEK1, RASA1, NQO1, IRF1, E2F2, HERC5, ELK1, BIRC5, GSTM1, ADRA1D, AR, TNF, CHRM4, AHR, XDH, CCND1, CASP9, CCNB1, F3, PPARA, SOD1, MAPK1, PDE3A, OPRD1, CXCL2, CTSD, SELE, PYGM, GABRA3, HTR2A, CYP1A1, MAPK14, RUNX1T1, RELA, TGFB1, F7, PPARG, ADH1B, SLC2A4, OPRM1, LYZ, ACHE, CHRM2, GSTP1, RASSF1, FOS, RAF1, AKT1, HK2, DPP4, IL10, TOP1, NKX3-1, EGFR, NFKBIA, E2F1, THBD, ADRA1B, CRP, AKR1B1, PLAT, SLC6A4, PON1, POR, AHSA1, MMP2, MET, CYP3A4, CHRM3, STAT1, PTGS1, NOS2, PKIA, ERBB2, RXRB, ADRA2C, CHEK2, PRKCA, GSTM2, HSPA5, ABCG2, PGR, GABRA6, GABRA2, ADRA1A, CYP1B1, COL1A1, INSR, OLR1, PRKCB, CYP1A2, BCL2, HSPB1, MPO, PCOLCE, RXRA, DUOX2, IGFBP3, ICAM1, KCNH2, SERPINE1, MGAM, ADH1C, CXCL11, ACP3, CAV1, PIK3CD, IL2, MMP9, PLAU, COL3A1, NR1I2, BCL2L1, MYC, JUN, CHUK, PTGS2, IL1B, PPARD, IFNG, GABRA5, PARP1, PRSS1, LACTBL1, HSP90AA1, IL6, DIO1, VCAM1, HAS2, CHRNA7, MMP1, SLC6A2, TOP2A, CDKN2A, KCNMA1, MMP3, ERBB3, IGF2, DCAF5, CCL2, PSMD3, BAX, NCOA2, CD40LG, SLC6A3, CLDN4, SCN5A, GABRA1, NPEPPS, CASP3, ESR2, GJA1, EIF6, HMOX1, CDK2, MAOB, ODC1, CXCL10, F10, CHRM5, DRD1, EGF, RB1, PTGER3, ADRB1, NR1I3, RUNX2, CCNA2, SULT1E1, CXCL8
Column: 42003_2025_9490_MOESM4_ESM.xlsx-Fig_1a-b-drug_targets

Genes (205): TGFA, CRMP1, UGT8, DHFR, GFAP, CAT, SLITRK6, XRCC2, ADH4, SLC15A2, UGT1A4, GSDME, NFE2L2, FMO4, ADH7, EIF2AK3, CYP4A11, CYP8B1, SGO2, NR1I2, DPYD, NOX1, GJA1, FASLG, GGT1, EPHX1, ABCG2, RFWD3, ALDH4A1, LRP2, NCF2, OTOS, PPARG, DMD, HAAO, BIRC3, USF1, BIRC5, SULT1B1, SLC26A4, DAZAP2, GSTZ1, AOX1, ERCC1, SLC12A1, XPC, GSTP1, FANCA, CNR2, SOD2, BLK, MIF, PARP1, IL3, NTF4, PTGS2, ADA, SLC16A1, CLPP, ST6GALNAC5, S1PR2, MAD2L2, FAF2, PPP2R2C, POU6F1, ERCC4, NOXA1, RAD51, CYP1B1, UGT1A9, TNFRSF1B, ODC1, CRP, XK, ERCC5, CYP20A1, METAP1, ADH1C, FMO5, SLC5A6, UGT2B4, DRD2, BRCA1, ANXA5, TNF, PALB2, UGT2B11, AGT, CYP4B1, COMT, MKI67, CDA, CASP9, HGF, CCL2, NOS3, CYCS, NGF, APC, FANCD2, FAM167A, GSTM4, FMO1, BRIP1, UGT1A3, ABCB11, MAPK3, NGFR, NAGLU, IFT54, XPA, MGMT, CREB1, HTR3A, NTRK1, EPHA2, APAF1, UGT2B7, MAPK10, GSTM3, FANCG, IL1RN, UBE2T, H4C8, SOD1, NOXO1, UGT2A1, ACYP2, CREBBP, MYH9, SLC35G5, LOC107985876, BCL2, CASP3, TNC, CDKN2D, UGT2B28, NTRK2, TPMT, ABCB1, MT-ATP6, UGT2B15, CASP6, BAX, EIF3J, OSBPL5, XDH, HNMT, FANCL, SPRING1, FANCF, EPO, UGT1A10, CSF3, UGT1A8, SULT1E1, CASP8, BRCA2, UGT1A6, GSTT1, RAD51C, GSR, GSTM1, HDAC9, TCERG1L, MTHFR, CDKN1A, TRPV1, B2M, PAK4, UGT1A5, NTF3, UGT1A1, CLCN6, FANCE, SLC16A5, NOX4, NOX3, MAPK8, CHST2, SULT1C2, FAS, FAAP100, SLC31A1, FMO2, IL2, ADH5, IFNA1, ERCC2, CDKN3, JAKMIP1, SLPI, GJB2, WFS1, FANCC, BDNF, UGT1A7, ADH1B, SLC22A2, MAPK14, FANCM, AKR1B1, FANCI, ABCC5, FMO3
Column: 42003_2025_9490_MOESM4_ESM.xlsx-Fig_1a-b-GeneCards-SearchResults; 42003_2025_9490_MOESM4_ESM.xlsx-Fig_1_c-f-Cis_Targets; 42003_2025_9490_MOESM4_ESM.xlsx-Fig_1_c-f-OMIM-Gene-Map-Retrieval

Genes (96): CYP8B1, ESR1, FOLH1, EIF4A1, GLS, NR3C1, UGT1A10, TYMS, EPHX2, MAPK9, PRKCH, IFT54, PRKCE, UGT2B15, PTGS1, UGT2B28, CHST2, RORC, SPTLC1, CASP6, CYP2C19, CYP2C9, FMO2, AKR1B1, AMY1A, FANCF, CYP19A1, CYP3A4, ADH7, SLC28A3, MCL1, LIPC, PTAFR, CASP3, SULT1C2, UGT2B11, SULT1E1, CASP7, TYR, UGT2B4, SLC5A1, PRKCQ, PDE9A, UGCG, ADORA3, UGT1A8, ADORA2A, PTPN22, UGT1A6, GBA2, ABCB1, UGT8, SPTLC2, SLC5A2, SLC5A4, MGMT, ALOX5, GPR34, FMO4, TACR2, UGT1A3, PRKCB, CA14, PTPN2, ADORA1, PTGS2, HIF1A, CYP4B1, TDP1, FPGS, P2RY10, SLC15A2, FMO5, LGALS4, UGT1A4, TERT, SRD5A1, SLC10A2, SULT1B1, GBA1, PRSS3, SOAT1, AMY2A, FMO1, CTSD, PRSS1, PTPRA, CYP20A1, SCNN1A, CTSK, SOAT2, PTPN1, SQLE, PRKCA, LGALS8, ATP1A1
Column: 42003_2025_9490_MOESM4_ESM.xlsx-Fig_1_c-f-Unnamed_1

Genes (28): FMO1, FMO2, CASP6, FMO4, UGT2B15, UGT2B11, CYP20A1, PTGS2, MGMT, SULT1B1, AKR1B1, UGT2B28, UGT1A8, UGT1A4, UGT1A10, CYP4B1, UGT2B4, FMO5, CYP8B1, SLC15A2, CASP3, UGT1A6, FANCF, SULT1E1, UGT1A3, ADH7, ABCB1, SULT1C2
Column: 42003_2025_9490_MOESM4_ESM.xlsx-Fig_1_c-f-Unnamed_14; 42003_2025_9490_MOESM4_ESM.xlsx-Fig_1_c-f-Unnamed_22

Genes (97): PDE9A, PRKCE, CYP2C9, PTGS2, SRD5A1, AMY2A, SLC5A2, SQLE, PRKCH, ABCB1, CYP8B1, SPTLC1, SOAT2, SLC28A3, SULT1B1, SCNN1A, TYMS, CTSD, LGALS8, PRSS1, SLC5A1, CYP19A1, AMY1A, PTAFR, TERT, TDP1, UGT1A10, FANCF, PRSS3, FMO2, UGT1A4, HIF1A, SULT1C2, PTPN22, GBA1, FPGS, PTPN2, PTPN1, MAPK9, EPHX2, PTGS1, UGT2B11, LGALS4, LIPC, FMO5, SPTLC2, EIF4A1, UGT1A8, CASP7, CYP3A4, P2RY10, SLC5A4, ADORA3, CTSK, CASP3, GBA2, CHST2, TACR2, FMO1, CASP6, UGCG, CYP20A1, RORC, PRKCB, AKR1B1, ADORA1, ALOX5, IFT54, UGT1A3, GPR34, CYP4B1, CA14, PTPRA, SLC15A2, SOAT1, ADH7, FOLH1, UGT2B15, UGT1A6, TYR, ESR1, FMO4, ITGAV, SLC10A2, GLS, UGT2B4, PRKCA, CYP2C19, SULT1E1, MGMT, MCL1, PRKCQ, ADORA2A, ATP1A1, UGT8, UGT2B28, NR3C1
Column: 42003_2025_9490_MOESM4_ESM.xlsx-Fig_1_c-f-EE_Targets

Genes (31): IFT54, MGMT, SULT1C2, SLC15A2, CYP20A1, UGT2B28, PTGS2, UGT1A4, SULT1B1, CASP6, UGT1A8, FANCF, UGT2B11, CYP4B1, AKR1B1, CHST2, UGT2B4, UGT2B15, ADH7, FMO4, CYP8B1, UGT8, FMO1, SULT1E1, FMO5, UGT1A3, UGT1A10, CASP3, FMO2, UGT1A6, ABCB1
Column: 42003_2025_9490_MOESM4_ESM.xlsx-Fig_1_c-f-Overlapping_Targets

Paper: PMC12894672
